Source: Rummagene, which extracts columns of genes from supplementary tables. Genes are given as human symbols even where the study used another organism, and not in the table's order.

Genes (11): ALG5, AREG, ARF3, ATP6V1E1, DDOST, KDELR1, NAGK, OST4, PLOD2, PSMC1, TMED10
Column: JO2022-2786680.nxml--Prognostic_risk_markers; JO2022-2786680.nxml--ROC_curve_analysis_of_the_prognostic_diagnostic_power_of_11_genes
Caption: Thus, we used ROC curve analysis to further confirm their prognostic effects (shown in **Table 3**)  ROC curve analysis of the prognostic diagnostic power of 11 genesGene3 yearsPSMC1NAGKAREGDDOSTATP6V1E1PLOD2TMED10ALG5ARF3OST4KDELR1

Paper: PMC9023197
